Paper: PMC11685604
Source: Rummagene, which extracts columns of genes from supplementary tables. Genes are given as human symbols even where the study used another organism, and not in the table's order.

Column: 41467_2024_55248_MOESM1_ESM.pdf-2-Antigen
Genes (21): AQP4, CARTPT, CNP, CSF1R, DBH, DLG3, DRD2, DRD3, GLP1R, GRIA2, HDC, IGF1, LRRK2, MBP, NPHS1, NPHS2, PLP1, SLC17A6, SOX2, TPH2, TRH

Column: 41467_2024_55248_MOESM1_ESM.pdf-3-ADAMTS4
Genes (17): ADRA1A, ADRA2A, ADRB1, ADRB2, AGMAT, AGRP, ALDH1L1, ALDOC, AQP1, AQP2, AQP4, AQP5, ARHGAP25, ATP5F1A, BDNF, C3, CA3

Column: 41467_2024_55248_MOESM1_ESM.pdf-4-Calretinin
Genes (18): ANPEP, CCK, CD19, CD34, CD4, CD44, CENPA, CHRM2, CHRM3, CLCNKA, CNP, CNR1, CYP2E1, CYP3A4, DBH, PPP1R1B, PROM1, SLC6A3

Column: 41467_2024_55248_MOESM1_ESM.pdf-5-DBH
Genes (25): DDC, DRD1, DRD2, EGR1, ELAVL2, FEZF2, FOXA2, FOXP4, GABBR1, GABBR2, GABRA1, GABRA2, GABRA3, GABRA4, GABRA5, GABRA6, GABRB1, GABRB2, GABRB3, GABRG2, GABRG3, GAD2, GCG, GFAP, SLC1A2

Column: 41467_2024_55248_MOESM1_ESM.pdf-6-GFRAL
Genes (20): GLP1R, GLUL, GNRH1, GOLGA2, GRIA1, GRIA2, GRIA3, GRIA4, GRIK1, GRIK2, GRIK3, GRIK5, GRIN1, GRIN2A, GRIN2B, GRM2, GRM7, GRM8, HCN1, HCN4

Column: 41467_2024_55248_MOESM1_ESM.pdf-9-S6_S244_S247
Genes (22): DLG3, DLG4, PINK1, PODXL, PVALB, RBP1, RELN, RORB, SATB2, SLC17A7, SLC18A2, SLC1A2, SLC22A6, SLC5A2, SLC5A3, SLC6A4, SLC9A3, SOD2, SOX2, SOX9, SST, TAC3

Column: 41467_2024_55248_MOESM1_ESM.pdf-10-TFRC
Genes (10): TH, TMEM119, TPH2, TREM2, TRPC5, UBAP1, UMOD, VDAC1, VIP, VWF
